Paper: PMC3486692
Gene lists read by software from the paper's tables and supplementary files (Rummagene). Names were converted to human gene symbols, whatever the organism studied; row order is not kept.

Column: v1.xml-Table_2-Gene
Genes (6): CEBPB, CEBPD, EXOC1, TAAR8, TGFB3, ZNG1E
